Paper: PMC8258248
Source: Rummagene, which extracts columns of genes from supplementary tables. Genes are given as human symbols even where the study used another organism, and not in the table's order.

Column: Table_2.docx-0-Transcription_factors
Caption: between prognostic-related RBPs and TFs through coexpression. Sixty-one TFs were involved in regulating RBPs (**Supplementary Table 2**)  Click here for additional data file
Genes (61): AFF4, BACH1, BACH2, BDP1, BRCA1, CBX5, CEBPA, CEBPB, CREBBP, CTNNB1, EBF1, EGR2, ELF5, ETV1, FLI1, FOXA1, FOXK1, FOXO3, GATA2, GATA6, GTF2I, HCFC1, HIF1A, IKZF1, IRF3, IRF4, JMJD1C, KDM5A, KLF11, LIN9, LMNB1, MAF, MEF2A, MYC, MYH11, NFATC1, NFE2, NIPBL, NR2F1, NR3C1, PIAS1, PPARG, PRDM1, PRKDC, RUNX1T1, RXRA, SIN3A, SMAD1, SMC1A, SNAI2, SOX17, SOX9, SRC, STAT1, STAT3, STAT4, TCF21, TCF7L1, TEAD1, TEAD4, TTF2

Column: Table_2.docx-0-RNA_binding_proteins_genes
Caption: between prognostic-related RBPs and TFs through coexpression. Sixty-one TFs were involved in regulating RBPs (**Supplementary Table 2**)  Click here for additional data file
Genes (9): CTU1, DARS2, ENOX1, IGF2BP2, MTG1, NOVA1, PPARGC1B, RBMS3, ZNF106

Column: fgene-12-574196.nxml--Gene
Caption: correlated with M stage; and DARS2 and PPARGC1B were significantly correlated with N stage (**Table 3**)  The relationship between prognostic related RBPs and clinicopathologic parametersNCTIFCTU1DARS2ENOX1IGF2BP2LIN28AMTG1NOVA1PPARGC1BRBMS3TDRD1ZNF106
Genes (12): CTIF, CTU1, DARS2, ENOX1, IGF2BP2, LIN28A, MTG1, NOVA1, PPARGC1B, RBMS3, TDRD1, ZNF106
